Source: Rummagene, which extracts columns of genes from supplementary tables. Genes are given as human symbols even where the study used another organism, and not in the table's order.

Genes (28): ACTB ALAS1 B2M CDKN1A G6PD GAPDH GUSB HBB HMBS HPRT1 HSP90AB1 IPO8 LDHA NONO PGK1 PPIA PPIH PSMC4 PUM1 RPL13A RPL30 RPLP0 RPS18 SDHA TBP TFRC UBC YWHAZ
Column: 41598_2017_Article_16916.nxml--Gene_symbol
Caption: genes, from the reference genes H96 and H96 plus primePCR plates (Bio-Rad, see Table **1**)  List of candidate reference genes included in the reference gene H96 and H96 plus prime PCR plates with RefSeq numberACTBALAS1B2MCDKN1AG6PDGAPDHGUSBHBBHMBSHPRT1HSP90AB1IPO8LDHANONOPGK1PPIAPPIHPSMC4PUM1RPL13ARPL30RPLP0RPS18SDHATBPTFRCUBCYWHAZ

Paper: PMC5717228
